Paper: PMC8358442
Source: Rummagene, which extracts columns of genes from supplementary tables. Genes are given as human symbols even where the study used another organism, and not in the table's order.

Column: LSA-2020-00942_Supplemental_Data_1.xlsx-Sheet1-NAME
Genes (30): ETFA ITGA3 COX6C SRSF4 NIT2 FBLN1 DTYMK ABI1 ALDH1A3 CKS1B PDCD5 AKR1C3 KRT5 PYCR2 TSLIG3B FN1 GPNMB MTHFD2 PRKAR2A GMPS NAA10 EIF6 POLD3 CRYAB HSPH1 SON SERPINE2 PBK LEMD3 ATP5F1D
